Gene lists read by software from the paper's tables and supplementary files (Rummagene). Names were converted to human gene symbols, whatever the organism studied; row order is not kept.

Genes (19): FAU HTR1E PSMD1 RPS13 RPS15 RPS16 RPS17 RPS18 RPS19 RPS20 RPS21 RPS23 RPS24 RPS25 RPS26 RPS27 RPS28 RPS29 RPS5
Column: aud-46-210.nxml-TABLE_1-Subject

Paper: PMC11637569
